Gene lists read by software from the paper's tables and supplementary files (Rummagene). Names were converted to human gene symbols, whatever the organism studied; row order is not kept.

Genes (417): PLAC8 FRMD3 AOC3 AKR1D1 SPDYE2 NOS3 MYBPC1 CENPS-CORT TTLL7 DNAH12 RASSF8 LBX2 RHOV RBM14-RBM4 CASP7 ZPLD1 PCP4L1 KIF1A ANKRD29 CRH SUSD2 RGS3 ALPL CHAC1 PRODH TMEM191B PTK7 ESPNL MX2 CDH1 KCNQ4 ASCL1 EVA1C VIM ULBP1 TRIP6 ZNF287 CALHM2 GOLGA8N SH2D1B ZNF772 HSPE1-MOB4 PDZD7 GCSAM SERPINE2 NUDT17 FRMPD1 PTGR1 XNDC1N SCG2 DAPK2 STX12 EGFL8 SLC2A9 RGL3 KIAA0040 GREB1L MPZL3 FOXQ1 LAT2 TZMP1 TRPV2 APOC2 PTGES ACVRL1 CXCL12 IQANK1 PIH1D2 TAP2 GBP3 SULT1A4 PLAGL1 PRR15 SULT1C2 BTN3A3 GSTA1 SOWAHB CDKL1 AHRR KRT19 C5AR2 LBP SPATA17 ZNF737 CEMIP HABP2 PDGFA TIAM2 LOX MUC2 ZNF540 STEAP1B KCNH3 ZSWIM4 EVA1A CDH12 LPAR6 KRT80 AKAP12 CREB3L1 CASTOR1 SLC13A2 CNIH2 POU6F1 SPP1 RDH10 S100A4 PHGR1 METTL21A PPFIA4 NFKBIA HEY1 ZHX1-C8orf76 GANAB MAGEB2 STARD8 CCDC30 CES1 TRDMT1 LYNX1 NPIPB13 FGGY SCARF2 NDN DOK3 SLC23A3 KRT15 H2BC15 C17orf113 CHST15 NAV2 COL1A1 SETDB2 NPAS1 ZNF425 LAMA3 SYNJ2BP-COX16 FBXO2 ASCL2 DEPDC4 PLA2G12B APOA2 TNS4 UGT1A6 KCNH2 DEGS2 CDK14 AMOT USP18 P2RY11 PIPOX DLGAP1 CLDN4 MAPK13 CHRM4 CDH23 HBEGF AKR1B10 NOSTRIN FEZ1 VASH1 STIMATE-MUSTN1 GAGE1 AFP ZBED6 THEMIS2 NOX4 RFPL4B IL22RA1 GTF2IRD2 MMP17 SHD TCIM TNFSF14 SNAI1 GPR35 UCN3 THSD4 OTUD3 SLC6A19 HSD11B2 ST6GAL1 AP3B2 HAP1 KCNJ15 GC FOXN4 GJA3 GOLM1 SMOC1 BASP1 SLC1A3 CD300LF STRA6 LRRC49 ALG5 GPR19 SEMA3B VAV3 BDH1 TMPRSS6 GIPR ETNPPL MUC13 LRRC37A3 CDK18 C20orf204 TLE4 PHLDB2 CCNB3 H4C14 POU2F2 SEC14L2 KLRG1 GALNT6 VSIG1 NPTXR SLC6A12 RPS10-NUDT3 CMTM1 DMKN SYTL5 NPHS1 ALOX5 SLC5A9 CCNP VPS35L SERPINA3 GMDS ZNF527 TP53TG3B RIBC1 ENPP3 CEACAM6 CARF PRSS53 S100A14 NPB CCL14 ZNG1F NNMT FBLL1 CSF2RA PID1 SLC1A6 ANKRD1 CIMAP3 ADCY1 ZNF253 LCA5L SSX2 TM4SF1 BCL2L2-PABPN1 FABP1 PLCB1 CYP24A1 DSC3 DPEP1 CPED1 TUBA1A ABLIM3 GAGE2A UPK3A CPAMD8 NT5E SGK1 MBL2 ONECUT1 TP53TG3C SYN1 KLHL13 GPC3 CDHR2 CCDC88B SULT1A3 THBS1 TPPP3 TNFRSF10C CCDC9B SLFN13 CCDC169 ZNF615 ACKR2 CREB5 CPLANE2 C1orf115 RBM43 HSPG2 HIC1 NPW ARL14 ITIH1 UPK1B ZNF66 SLC7A8 OTUD7A COLEC11 MTM1 PIK3IP1 AHSG GLP2R GPR37 SUGCT KCNJ3 C12orf56 GALNT3 CX3CL1 SDR42E1 DGCR6 CACNG6 CLEC11A CNNM1 PRDM13 SLC7A2 HDAC11 TRIM58 SLCO4A1 RFESD CDA HSPA12B ZDHHC16 USH1C PIGZ ANKRD24 CGA IFNAR2-IL10RB GRAMD1C GGACT MAN1C1 HDGFL3 RAB39B AOC2 FN1 SLC4A5 EPHX4 LRRC26 LVRN ACSL6 LAT ZNF677 LAD1 SSX3 SPACA6 GLB1L TRIM66 OSGIN1 DERL3 FAM133A RBM11 COXFA4L3 VCX3B GNG12 MAP3K8 HOGA1 MTTP SLC39A8 GRAMD1B TMEM92 LOC122539214 ADCY7 VAMP1 ZNF556 CCN1 CLMN UGT1A1 HMOX1 TMC4 ADCY5 SLCO2B1 H4C11 IQCH LEPR CD177 LCN15 EPHB3 CCDC183 FMC1-LUC7L2 SLFN11 PAQR5 ROM1 COL11A1 ADH1A CASTOR2 HGF CLVS2 STXBP4 ZNF665 KCNE5 SLC6A9 CFD NXNL2 STON2 PDGFB SERPINA4 DPP4 RNASET2 LOC730098 TRPV3 HECW2 XKR6 CDX2 ATP2B2 TGFBI ANXA6 FRMD4A SALL1 MUC12 DKK3 FUT6 ANXA3 CD70 EXD3 ADH4 HYAL1 NFASC XPNPEP2 DNAH1
Column: 12943_2020_1213_MOESM2_ESM.xlsx-HepG2-control_HepG2-circMET-seq_id
Caption: a metastatic profile in HCC, we conducted RNA-seq to identify differentially expressed genes between HepG**2**  Additional file 2: Table S2. The expressed genes in HepG2-circMET and HepG2-Mock

Genes (158): FUT6 RGL3 MTM1 SLC6A19 LRRC49 MYO5A MED17 UPK1B GPR37 DPP4 ANXA6 CXCL12 LVRN LEMD3 HGF XRCC1 TIAM2 CAPN10 PDGFA CDH23 VIPR2 ANXA3 VAMP1 TRPV3 HABP2 GANAB DNMBP KCNH2 CHRM4 NPHP3 XPNPEP2 NOS3 GEMIN8 COX16 PTEN KRT2 PLD5 ALG5 GC NDUFS7 SLC35A2 BMS1 GPC3 IL22RA1 LUC7L2 HDAC11 KCNQ4 CREB3 FN1 DEGS1 AFP SH2D1B SSR4 HOGA1 STEAP1 CROCC ADCY7 KCNE5 GNRHR KRT1 CAPN3 CRH ALOX5 HAP1 APOA2 TRIM58 P2RY11 LEPR MYBPC1 RNASE4 IL10RB NDN LBP AKR1D1 OXCT1 GNG12 HSD11B2 FRG1 MUC13 KCNH3 SETDB2 CCNB1 NFKBIA PRODH ATP2A2 GPR35 C5AR2 GPR19 TTLL7 LOX UBE2Q1 CFD CES1 SCN9A HECW2 MMP17 ADCY5 VAPA RDH10 PIPOX CCL27 SSX2 HMGB1 CLEC11A DSC3 SMARCE1 OTUD3 AMOT ABLIM1 NXN KLRG1 TMPRSS6 GIPR TNS1 KCNJ3 MBL2 SNAI1 AKAP12 BTN1A1 CHST15 SGK1 RGS3 COLEC11 TRPV2 ADH4 TRIM66 ADCY1 TTN THBS1 CGA MUC2 DAPK1 SUGCT HERC2 H2BC21 GLP2R RBM4 NPB PDGFB PLAGL1 CASP7 HSPG2 NFASC PTGES HBEGF DBH NNMT VAV1 CCN1 BASP1 KCNJ15 RAB39B CDH12 VIM LAT CACNG8 NAV2 CYP24A1
Column: 12943_2020_1213_MOESM2_ESM.xlsx-HepG2-control_HepG2-circMET-KEGG_GENE
Caption: a metastatic profile in HCC, we conducted RNA-seq to identify differentially expressed genes between HepG**2**  Additional file 2: Table S2. The expressed genes in HepG2-circMET and HepG2-Mock

Genes (415): SLC13A2 SYN1 CALHM2 SLC1A6 MTM1 BTN3A3 THSD4 LAD1 DNAH12 S100A14 CREB5 OTUD3 GGACT KCNE5 GMDS GLP2R HOGA1 TRIP6 TLE4 NFASC KCNJ3 ARL14 C1orf115 LAT TAP2 COL11A1 SLFN11 CDKL1 RBM11 ZNF66 CCDC9B MTTP MAN1C1 COL1A1 ESPNL SULT1C2 VASH1 CRH NOSTRIN GALNT3 HAP1 ZDHHC16 FOXQ1 LRRC37A3 CCL14 HECW2 LRRC49 PPFIA4 KIAA0040 SSX2 IQCH FAM133A ZNF527 ULBP1 ADCY1 DEGS2 SH2D1B PRODH CDK14 EVA1C CLEC11A MUC12 CPAMD8 CDH23 AKR1B10 STARD8 ASCL2 DERL3 NFKBIA HIC1 ZNF253 HYAL1 ADH1A SHD SCARF2 DLGAP1 C20orf204 BASP1 BCL2L2-PABPN1 CDK18 GRAMD1B EPHX4 LCA5L DAPK2 HABP2 OSGIN1 ENPP3 KRT80 UPK1B CCNB3 MUC2 ETNPPL H2AC19 PDZD7 SLC7A2 RFPL4B CDH1 SEC14L2 CDX2 CXCL12 ANKRD24 AKAP12 FRMPD1 LPAR6 MBL2 SLCO4A1 SULT1A4 USH1C FOXN4 H2BC15 LBX2 DEPDC4 P2RY11 THEMIS2 LBP AOC3 ZNF737 HDAC11 ANXA6 PIH1D2 LRFN1 CCN1 PHGR1 ALOX5 EXD3 FEZ1 ROM1 FBLL1 PTK7 VSIG1 CLMN AHSG SLC7A8 NPTXR NOX4 LYNX1 ADH4 CNNM1 TMEM191B UPK3A GREB1L CCDC88B MPZL3 SLC2A9 CCDC30 XPNPEP2 C12orf56 PAQR5 ZNF665 KCNJ15 SALL1 MYBPC1 TMPRSS6 LAMA3 CCDC169 PHLDB2 HSPG2 SERPINE2 AKR1D1 SERPINA3 CENPS-CORT SEMA3B CX3CL1 NXNL2 PLAC8 RASSF8 DGCR6 CCNP TP53TG3B TRIM58 SLFN13 ZNF772 UCN3 GPC3 AP3B2 KRT15 CHST15 STEAP1B AFP PRSS53 FN1 LVRN SMOC1 CEACAM6 ST6GAL1 RBM14-RBM4 NOS3 ZNF556 TTLL7 POU6F1 APOC2 GTF2IRD2 EGFL8 CPLANE2 ACSL6 LEPR TRIM66 GNG12 TRPV3 CREB3L1 TMEM92 HSPA12B TP53TG3C AOC2 SULT1A3 SPP1 ZNF425 RHOV GAGE2A GPR37 SLC6A12 TUBA1A KRT19 ZBED6 ANXA3 ASCL1 HBEGF GCSAM STX12 MMP17 TRPV2 GOLGA8N HGF ZHX1-C8orf76 VCX3B SLC5A9 ITIH1 ZNF677 GBP3 TNFRSF10C DPEP1 GOLM1 EPHB3 MX2 ZNF385C RIBC1 ZNG1F NT5E SLC39A8 PIK3IP1 TNS4 SPDYE2 GAGE1 ABLIM3 SLCO2B1 TNFSF14 SOWAHB ONECUT1 SLC4A5 CFD DPP4 TRDMT1 FUT6 PTGES DKK3 C5AR2 CNIH2 PRDM13 STRA6 XKR6 KLRG1 GPR35 POU2F2 GLB1L ZPLD1 RGL3 VIM AHRR PIPOX NUDT17 HEY1 APOA2 CHAC1 AMOT CDA SPACA6 ATP2B2 SNAI1 OTUD7A PRR15 UGT1A6 ADCY7 EVA1A CHRM4 TIAM2 USP18 FRMD3 SPATA17 TM4SF1 CDH12 RNASET2 CACNG6 RPS10-NUDT3 VAV3 SYNJ2BP-COX16 SDR42E1 ACVRL1 PLAGL1 IQANK1 COLEC11 KLHL13 CYP24A1 THBS1 CCDC183 CPED1 METTL21A STXBP4 DMKN TGFBI NPW NNMT SSX3 RDH10 ANKRD29 PTGR1 PLA2G12B KCNQ4 PDGFB CD70 GSTA1 ZNF615 MUC13 CASTOR1 MAGEB2 NDN FRMD4A H4C14 HMOX1 GJA3 CIMAP3 SLC23A3 DNAH1 DSC3 GRAMD1C SUSD2 ADCY5 CARF SGK1 ALPL PLCB1 RAB39B NPAS1 GC CLVS2 VAMP1 ANKRD1 GPR19 CDHR2 HSD11B2 TCIM CEMIP STON2 COXFA4L3 CMTM1 CD177 KIF1A LCN15 H4C11 CLDN4 TPPP3 UGT1A3 CSF2RA GIPR ACKR2 LOX CASP7 SCG2 MAPK13 KCNH3 NPB VPS35L PDGFA SERPINA4 CES1 KCNH2 STIMATE-MUSTN1 PID1 SLC6A19 ZNF287 LRRC26 IL22RA1 DOK3 GALNT6 BDH1 NPHS1 UGT1A1 TZMP1 CGA PCP4L1 NAV2 RBM43 MAP3K8 ZNF540 FGGY RFESD FABP1 RGS3 LAT2 CASTOR2 S100A4 MSANTD3-TMEFF1 SLC6A9 FBXO2 SLC1A3 GANAB ALG5 SETDB2 ZSWIM4 HSPE1-MOB4 SUGCT PIGZ FMC1-LUC7L2 TMC4 CD300LF SYTL5
Column: 12943_2020_1213_MOESM2_ESM.xlsx-HepG2-control_HepG2-circMET-name
Caption: a metastatic profile in HCC, we conducted RNA-seq to identify differentially expressed genes between HepG**2**  Additional file 2: Table S2. The expressed genes in HepG2-circMET and HepG2-Mock

Paper: PMC7236145
